Paper: PMC4329002
Source: Rummagene, which extracts columns of genes from supplementary tables. Genes are given as human symbols even where the study used another organism, and not in the table's order.

Column: cam40004-0174-sd3.docx-2-1
Genes (8): B2M, AKT1, CXCR4, BNIP3, ATG4D, HGS, SNCA, MTOR

Column: cam40004-0174-sd3.docx-2-2
Genes (8): ATG5, GAPDH, CASP3, TGFB1, EIF2AK3, HSP90AA1, NFKB1, AMBRA1

Column: cam40004-0174-sd3.docx-2-3
Genes (8): NPC1, EIF4G1, APP, HTT, HPRT1, CASP8, ATG7, TGM2

Column: cam40004-0174-sd3.docx-2-4
Genes (8): ATG10, PSMC4, ATG9A, IFNG, TMEM74, PIK3C3, ESR1, CDKN1B

Column: cam40004-0174-sd3.docx-2-5
Genes (8): TNF, ATG12, CDKN2A, CDKN1A, IGF1, FADD, PIK3CG, ATG9B

Column: cam40004-0174-sd3.docx-2-6
Genes (8): ATG16L1, PIK3R4, CLN3, INS, FAS, TNFSF10, IPO8, BAD

Column: cam40004-0174-sd3.docx-2-7
Genes (8): GUSB, TP53, PRKAA1, IRGM, BAK1, GAA, CTSB, ATG16L2

Column: cam40004-0174-sd3.docx-2-8
Genes (8): PTEN, ULK1, RPLP0, CTSD, GABARAP, LAMP1, ATG3, BAX

Column: cam40004-0174-sd3.docx-2-9
Genes (7): ATG4A, RAB24, ULK2, CTSS, GABARAPL1, BCL2, MAP1LC3A

Column: cam40004-0174-sd3.docx-2-10
Genes (8): MAP1LC3B, DAPK1, ATG4B, RB1, GABARAPL2, UVRAG, BCL2L1, CASP3

Column: cam40004-0174-sd3.docx-2-11
Genes (7): WIPI1, RGS19, HDAC1, MAPK14, CASP8, BECN1, DRAM1

Column: cam40004-0174-sd3.docx-2-12
Genes (8): ACTB, MAPK8, HDAC6, ATG4C, DRAM2, RPS6KB1, BID, MTOR
